Paper: PMC8323865
Gene lists read by software from the paper's tables and supplementary files (Rummagene). Names were converted to human gene symbols, whatever the organism studied; row order is not kept.

Column: jir-14-3537.nxml--MCC
Caption: analyzed the degree of 16 DEGs in the TF‐DEG network and the microRNA‐DEG network (**Table 3**)  Co-DEGs Regulated by TF and miRNAsRELANFKB1SP1RELJUNTP53SPI15915NFKB2CTCFCREB1CEBPBSTAT1USF1STAT5ASRFMYCFOSEGR1CEBPDCEBPAATF1STAT3TFAP2ASTAT2STAT5BIRF5miRNAhsa-miR-144hsa-miR-21hsa-miR-221hsa-let-7bhsa-miR-17hsa-miR-98hsa-let-7ahsa-miR-203hsa-miR-30ehsa-miR-590-5p
Genes (10): C3AR1, C5AR1, CCL20, CCL4, CCL5, CXCL1, CXCL5, CXCL9, HCAR2, IL1B

Column: jir-14-3537.nxml--MNC
Genes (10): C3AR1, CCL20, CCL4, CCL5, CXCL1, CXCL5, CXCL9, ICAM1, IL1B, STAT1

Column: jir-14-3537.nxml--Degree
Genes (10): C3AR1, CCL20, CCL4, CCL5, CXCL1, CXCL9, ICAM1, IL1B, PTGS2, STAT1

Column: jir-14-3537.nxml--TF
Genes (26): ATF1, CEBPA, CEBPB, CEBPD, CREB1, CTCF, EGR1, FOS, IRF5, JUN, MYC, NFKB1, NFKB2, REL, RELA, SP1, SPI1, SRF, STAT1, STAT2, STAT3, STAT5A, STAT5B, TFAP2A, TP53, USF1
